Paper: PMC13642965
Gene lists read by software from the paper's tables and supplementary files (Rummagene). Names were converted to human gene symbols, whatever the organism studied; row order is not kept.

Column: BLOOD_BLD-2025-031998-mmc2.xlsx-Table_S5_qPCR_probes-Supplementary_Table_S5_qPCR_probes_used_in_Study
Genes (9): CD44, CDH2, FERMT2, FN1, ITGB1, JAM2, MET, NCAM1, SDC1

Column: BLOOD_BLD-2025-031998-mmc2.xlsx-Table_S6_Xenium_probes-Supplementary_Table_S6_Xenium_custom_probes_used_in_study
Genes (95): ACTA2, BAMBI, BCL2, CACNA1A, CCL3, CCL4, CCND2, CCR7, CD14, CD160, CD163, CD274, CD276, CD38, CD44, CD69, CDKN1B, CHD1, CHD2, CHIT1, CLEC12A, CXCR3, EGFR, ENTPD1, EOMES, EPHA3, FCER1G, FCGR3A, FGF2, FGFR3, FKBP5, FN1, FOXP3, GATA3, GNAI1, GPC3, GPRC5D, GZMB, GZMH, GZMK, HGF, HIF1A, IFNG, IGF1R, IL13, IL1B, IL2, IL2RA, IL5, IL6, IL6R, IRF2, IRF2BP2, IRF4, ITGA2, JAM2, KLF4, LAG3, LILRA5, MAF, MAGI1, MET, MIS18BP1, MMP12, MS4A2, NCEH1, NOTCH1, NOTCH2, NSD2, PAX5, PBX1, PDGFRA, PRF1, PTPN11, PTPN6, PVR, RUNX3, SLAMF7, SMAD3, SNAI1, SPON2, STAT5B, TCF7, TGFA, TGFB1, TIGIT, TNF, TNFRSF17, TOX, TREM2, VCAM1, VCAN, VSIG4, ZEB1, ZNF618

Column: BLOOD_BLD-2025-031998-mmc2.xlsx-Table_S6_Xenium_probes-Unnamed_1
Genes (97): ACTA2, BAMBI, BCL2, CACNA1A, CCL3, CCL4, CCND2, CCR7, CD14, CD160, CD163, CD274, CD276, CD38, CD44, CD69, CDKN1B, CHD1, CHD2, CHIT1, CLEC12A, CXCR3, EGFR, ENTPD1, EOMES, EPHA3, FCER1G, FCGR3A, FGF2, FGFR3, FKBP5, FN1, FOXP3, GATA3, GNAI1, GPC3, GPRC5D, GZMB, GZMH, GZMK, HGF, HIF1A, IFNG, IGF1R, IL13, IL1B, IL2, IL2RA, IL5, IL6, IL6R, IRF2, IRF2BP2, IRF4, ITGA2, ITGA4, ITGB1, JAM2, KLF4, LAG3, LILRA5, MAF, MET, MIS18BP1, MMP12, MS4A2, NCAM1, NCEH1, NOTCH1, NOTCH2, NSD2, PAX5, PBX1, PDGFRA, PRF1, PTPN11, PTPN6, PVR, RUNX3, SLAMF7, SMAD3, SNAI1, SPON2, STAT5B, TCF7, TGFA, TGFB1, TIGIT, TNF, TNFRSF17, TOX, TREM2, VCAM1, VCAN, VSIG4, ZEB1, ZNF618
